Paper: PMC10315823
Source: Rummagene, which extracts columns of genes from supplementary tables. Genes are given as human symbols even where the study used another organism, and not in the table's order.

Column: fonc-13-1169537.pdf-4-Variable
Genes (6): CSF1, CXCL8, IL6, TEK, TNFSF10, TNFSF14

Column: DataSheet_1.pdf-3-Protein
Caption: with the REMARK guidelines for prognostic studies (13), with the REMARK checklist presented in **Supplementary Table 1**  Click here for additional data file
Genes (59): ADA, ADGRG1, ANGPT2, CA9, CCL13, CCL19, CCL2, CCL20, CCL23, CCL3, CCL4, CCL7, CCL8, CD244, CD27, CD274, CD4, CD40, CD40LG, CD5, CD83, CRTAM, CSF1, CX3CL1, CXCL1, CXCL10, CXCL11, CXCL13, CXCL8, DCN, EGF, FASLG, FGF2, HGF, HMOX1, ICOSLG, IL10, IL12RB1, IL18, IL6, IL7, MMP12, MMP7, NCR1, NOS3, PDCD1, PDCD1LG2, PGF, PTN, TEK, TNFRSF12A, TNFRSF21, TNFRSF4, TNFRSF9, TNFSF10, TNFSF12, TNFSF14, VEGFA, VEGFC

Column: DataSheet_1.pdf-4-CD70
Caption: with the REMARK guidelines for prognostic studies (13), with the REMARK checklist presented in **Supplementary Table 1**  Click here for additional data file
Genes (10): ANGPT1, CCL17, CD8A, CXCL5, CXCL9, GZMA, GZMB, GZMH, KLRD1, LAMP3

Column: DataSheet_1.pdf-6-Protein
Caption: with the REMARK guidelines for prognostic studies (13), with the REMARK checklist presented in **Supplementary Table 1**  Click here for additional data file
Genes (59): ADA, ADGRG1, ANGPT2, CA9, CASP8, CCL17, CCL19, CCL2, CCL23, CCL3, CCL4, CCL7, CD244, CD27, CD274, CD4, CD40, CD40LG, CD5, CD70, CD8A, CRTAM, CX3CL1, CXCL1, CXCL10, CXCL11, CXCL5, CXCL8, CXCL9, DCN, EGF, FASLG, FGF2, GZMA, GZMH, HGF, ICOSLG, IL10, IL18, IL6, IL7, KDR, LAMP3, MMP12, MMP7, NCR1, NOS3, PDCD1, PGF, PTN, TEK, TNFRSF12A, TNFRSF21, TNFRSF4, TNFRSF9, TNFSF10, TNFSF12, TNFSF14, VEGFC

Column: DataSheet_1.pdf-7-CXCL13
Caption: with the REMARK guidelines for prognostic studies (13), with the REMARK checklist presented in **Supplementary Table 1**  Click here for additional data file
Genes (8): CCL20, CD83, CSF1, GZMB, IL12RB1, KLRD1, PDCD1LG2, VEGFA

Column: DataSheet_1.pdf-10-Protein
Caption: with the REMARK guidelines for prognostic studies (13), with the REMARK checklist presented in **Supplementary Table 1**  Click here for additional data file
Genes (62): ADA, ANGPT1, ANGPT2, CA9, CCL13, CCL17, CCL19, CCL2, CCL20, CCL23, CCL3, CCL7, CD244, CD27, CD274, CD28, CD4, CD40, CD5, CD70, CD83, CD8A, CRTAM, CSF1, CX3CL1, CXCL1, CXCL10, CXCL11, CXCL13, CXCL8, CXCL9, FASLG, GZMA, GZMB, HGF, HMOX1, ICOSLG, IL10, IL12RB1, IL18, IL2, IL4, IL6, KLRD1, MMP12, MMP7, NCR1, NOS3, PDCD1LG2, PGF, PTN, TEK, TNF, TNFRSF12A, TNFRSF21, TNFRSF4, TNFRSF9, TNFSF10, TNFSF12, TNFSF14, VEGFA, VEGFC

Column: DataSheet_1.pdf-11-CASP-8
Caption: with the REMARK guidelines for prognostic studies (13), with the REMARK checklist presented in **Supplementary Table 1**  Click here for additional data file
Genes (16): ADGRG1, ARG1, CCL4, CCL8, CD40LG, CXCL12, CXCL5, DCN, EGF, FGF2, GZMH, IFNB1, IL5, IL7, LAMP3, PDCD1

Column: DataSheet_1.pdf-12-Unnamed_0; DataSheet_1.pdf-14-malignant
Caption: with the REMARK guidelines for prognostic studies (13), with the REMARK checklist presented in **Supplementary Table 1**  Click here for additional data file
Genes (11): ANGPT1, ANGPT2, ANGPT4, CSF1, CSF1R, TEK, TNFRSF10A, TNFRSF10B, TNFRSF10C, TNFRSF10D, TNFSF10

Column: DataSheet_1.pdf-13-malignant
Caption: with the REMARK guidelines for prognostic studies (13), with the REMARK checklist presented in **Supplementary Table 1**  Click here for additional data file
Genes (10): ANGPT1, ANGPT2, CSF1, CSF1R, TEK, TNFRSF10A, TNFRSF10B, TNFRSF10C, TNFRSF10D, TNFSF10
